Paper: PMC6797235
Source: Rummagene, which extracts columns of genes from supplementary tables. Genes are given as human symbols even where the study used another organism, and not in the table's order.

Column: pgen.1008409.s002.xlsx-Curated_genes-Gene
Caption: a reduction from 1,540 to 225 gene-disease pairs included for further curation (Fig 1; **S2 Table**)  Step-wise exclusion of gene-disease pairs depending on the main criteria of carrier frequencies, inheritance pattern, age of onset, penetrance, and strength of gene-disease association.The final list of curated gene-condition pairs included in the final panel is reported in the “curated gene” sheet with diseases characteristics, observed carrier rate and modelled fetal disease risk.(XLSX)  Click here for additional data file
Genes (112): HEXA SLC34A3 TGM1 TMPRSS3 POLR3A ASL NFU1 BTD SLC26A2 ERCC2 CAPN3 ABCC6 GRIP1 SLC22A5 PMM2 MMUT ACADM FMR1 MEFV TYR OTC IVD AIPL1 TSEN54 SLC26A4 CYP11A1 XPC LIPA GAA IDUA MYO7A HEXB CC2D2A EMD ABCA3 DHCR7 ARSA EYS CEP290 PYGM NPHS1 LRP5 G6PC1 LTBP2 MFRP GALT F11 GJB2 SEC23B POLR1C RECQL4 MVK UPB1 LRP2 NPC1 SMN1 SCN2A F8 XYLT1 FGD1 ABCD1 PLG GNRHR NR2E3 DCX PAH ATM VPS13B GNPTAB CLCN5 RNASEH2B CBS KDM5C ZNF469 TK2 ATP7B FAH BBS1 SH3TC2 FANCA PKHD1 HADHA SBDS CPT2 AGXT UNC80 DOK7 USH2A SLC17A5 HBB CYP27A1 DYSF SMPD1 FLNA SGCA ASS1 CLDN19 OTOF POLG ABCA4 CYP4V2 ACADVL GCDH MMACHC AR C7 EIF2B5 CERKL GDAP1 CFTR NMNAT1 GLB1

Column: pgen.1008409.s002.xlsx-6_Filtering_Mild_No_Severity-Gene
Genes (16): SLC3A1 EDA DNAAF1 SLC12A3 TGM5 DNAI1 DNAH5 G6PD FMO3 F9 ANO5 ALDOB TSHR DUOX2 OCA2 SLC7A9

Column: pgen.1008409.s002.xlsx-3_Filtering_Abs_Lim_Dis_Gen_As-Gene
Genes (54): CLTCL1 MMP20 HBD SERPINA6 BCHE CLASP1 GYG1 RDH5 GCKR CPLANE1 FGG EPHB2 SI KCNK18 RAD50 AMPD1 ASB10 DBH CYP1B1 NRG3 C6 GPIHBP1 SUGCT LAMA5 CCDC107 NECTIN3 ANOS1 SNIP1 NAGA C8B SLC2A9 ABCG8 MAD1L1 ROS1 APOC3 CD207 DPYS DOCK6 PHKA1 NEB PRSS56 APOE CPAP BMP15 SHROOM4 PRKN TMLHE CNGA1 APOC2 POLR1G MPO HOGA1 LIPC C9

Column: pgen.1008409.s002.xlsx-2_Filtering_Recessive__AR_XLR-Gene
Genes (37): COL4A3 VWF PTGIS BLK RNASEL TUBB2B MAP3K1 GJB1 MME SLC9A6 SCNN1B TNFRSF13B ATRX MEF2A SH2B3 KRT8 FLG FZD4 ZEB1 MAGT1 BRCA2 ABCB6 NOBOX SPTA1 TGFBI CLCN1 CLCN2 SERPIND1 CHM IKBKG PER3 LRRK2 COL7A1 PDE11A INSL3 FIG4 KRT81

Column: pgen.1008409.s002.xlsx-1_Filtering_CR_1_500-Gene
Genes (1306): FAM161A GJB4 POMT2 SLC24A1 GRIK4 KCNQ2 ALG12 GHSR HES7 IFT122 BSND GYS1 LIAS CRYAB SUMF1 CDH1 PNPLA2 DPY19L2 CYP19A1 MMP13 MAK CRLF1 ADSL TYRP1 ARSB SPATA7 HDC HJV CSF3R REN RPE65 IRS1 TMIE PTPRQ TMEM126A MC1R KNG1 STRADA GJB6 HPGD XRCC2 DNAH11 LCA5 SLC24A5 CDHR1 IFIH1 TFAM FBP1 UCP3 EFEMP2 PIEZO2 PIGL POLR3B VSX1 NDE1 FSHB PFN1 BAX SLC45A2 SDHC PSEN2 IRF8 SKIC2 CLN6 ATP8A2 LTBP3 HNF1B CLDN14 SNCB LMAN1 COL5A1 MOCS2 BSCL2 TBX6 KISS1R AHSG NDUFB9 SLC4A4 PEX12 NARS2 PROKR1 HR CNPY3-GNMT DYM PCCB TTN CFHR5 HBA1 TOPORS COL1A2 ATP5F1E GALC PLEKHG5 ESPN EYA1 SEMA4A WHRN GJA5 BLM MLYCD GATA6 FTCD FAM20A POMT1 ADGRG1 ETFB DDC TG IL36RN B4GALT7 WFS1 BBS7 CRB1 ELAC2 CEP41 MYH7 MOCOS CANT1 CABP4 AAAS ASAH1 AQP5 ORC6 LHCGR PMP22 PRX BRCA1 FBN1 SLC11A2 HPD BRAF LAMB3 BBS4 MRE11 PNKP CAVIN1 DST GJA1 PHKG2 RTN2 ABCA1 HSF4 BUB1B-PAK6 ABCB4 GALNS CSTA SRP72 FANCD2 ABCA7 PSPH CDKN1B WDR62 CTNS CYP11B1 DYNC2H1 LARS2 ALPL ZFHX3 SCN4B HSD17B4 DPAGT1 ITGB4 GNAT1 GDF6 AURKC NDUFS8 SLURP1 B3GLCT SPART CHAT GDF1 STIL BPNT2 ROBO2 AFP DSC2 PRRT2 GP9 TMEM138 RP1L1 PDZD7 PRF1 FUZ OAT TRIM32 KIFBP FKBP10 MTTP FA2H IFT43 DBT WDR35 POLD1 SLC25A13 MYL2 SPR IGLL1 LRP6 SAG WRN PTF1A PNP NEXN HPSE2 CPS1 MYOM1 PRKRA COX15 SCNN1A PEX1 PREPL BMPR2 ECE1 ALMS1 ARL13B NME8 ZNF335 GLE1 LEMD3 PIK3R5 ST3GAL5 DOCK8 MYOT PEX6 TCIRG1 AIP RNF168 FRAS1 CLMP SECISBP2 SOS1 GIGYF2 GNMT PROKR2 SPINK1 GNPTG ALDH3A2 MED13L SYNE1 CACNB2 SH3PXD2B ETFDH COL18A1 NOD2 RAPSN NDUFAF1 CACNA1G SERPINC1 DNAH9 LAMC2 ALAD PITX2 MCPH1 FOXE1 ROBO3 SRD5A3 NHEJ1 ADA TAC3 SCN9A VANGL1 SMARCAL1 CPOX BMPER WRAP53 CUL7 HSD3B2 ALX3 NTF4 H6PD ACO2 ANGPTL3 TTC21B CTSD TNF DNAI2 THAP1 CHEK2 COQ6 NRXN3 TUBGCP6 NDUFA6 ELANE EXTL3 DNAAF11 MPV17 COCH GIPC3 MPZ TRMT1 ALDH7A1 SLC5A1 CHST14 WWOX MYLK RRM2B LAMA3 NCF4 VIM VPS13A UCHL1 CPA6 LIG4 DSP MRPS22 TMEM67 OBSL1 TNFRSF1A BAAT CALHM1 MSH2 D2HGDH IFT80 SGCB PRICKLE2 TECTA SDHA LTBP4 RAD51 EPM2A TBC1D24 PLEC MOCS1 ERBB3 PKD1 PEPD HPS5 GPR179 CD3G RAD54B DLL3 ATF6 TRMU DNAAF2 PRSS1 SNTA1 PLA2G2A AK2 DSG4 MYO5B MTO1 GP6 GUCY2C HSPA9 BCKDHA AMHR2 RAD51C KRT18 EP300 PHGDH PKLR SUCLA2 IFNGR1 FYCO1 ASPA HMGCS2 P3H2 JUP RNF213 FGF3 CLDN16 CLN3 SLC25A38 TP63 NR5A1 ALG3 PIGV TCAP TRPM1 WDR36 XDH FBLN5 ACAD8 ZFYVE26 SLC6A1 TP53 MTHFR PLOD3 MYH2 LMNA PLOD1 POLH SPINK5 LBR TYMP RYR1 TNNI3 CRIPTO DMP1 SAMD9 MSH3 VSX2 ACAD9 ALG6 FUCA1 WNT10B PCBD1 IGHMBP2 LGI1 FARS2 CHRNB1 MTRR MYOC CDON OPTN CDT1 NTHL1 PPT1 GGCX CA12 TPRN GHRHR SDHB SLC2A10 MLH1 COL11A2 HARS2 VRK1 TMPRSS6 FUS WDR72 GNAS ESCO2 HPS3 FOXL2 SLC34A1 TCN2 SLC14A1 KRT6B GBE1 ANK2 CDAN1 MPL RFXAP SLC12A1 LOXHD1 GLMN NDUFV1 TPO LRPAP1 IL7R KCNJ1 CYP4F22 SNAP29 NDUFS6 FBXO7 PCCA PDE6H CASP10 PIK3CA MCEE SCN10A CEP152 TSFM KIF5A UROD COL1A1 HIBCH UGT1A1 ATP6V0A4 PDHX GALNT3 MC4R ARID1A GFM1 ATP13A2 NLRP12 EPO PIK3R1 VHL SCN4A DPM3 PNPLA6 QDPR CFAP418 RAF1 ERCC3 SACS GNAT2 MESP2 NDST1 SPTBN2 STAR AMN LAMA1 PRKAG2 IER3IP1 MBD5 ERCC6 SUFU SLC5A2 PDE6A CNNM4 SLC27A4 JAK2 RAB3GAP1 MCCC2 SPAST GFER PKP2 FKTN SETX PINK1 RAG1 GLRA1 EVC PRMT7 OBSCN GCSH LDLRAP1 COL9A2 SCO1 MTHFD1 FLNB ENG MMAA CHRNA1 KLF11 ADAMTS13 EPB42 F12 PDX1 GPSM2 SURF1 AGA LDB3 SCN8A F2 OSTM1 PLA2G6 PTCH2 TMEM216 STXBP1 GUCY2D IRF7 COL4A4 SLC19A2 NF1 APOB TCTN2 RNASEH2A TBCE UQCRB POMC SLC25A22 AP4M1 OPA3 MARS2 ERBB4 FKBP14 PRDM5 TRDN NDUFA13 SPATA16 DSG2 DPYD PSAT1 ACTA2 TNFRSF11B ITGB3 TTC19 SOST NCAPD2 TMCO1 ALDH6A1 NKX2-5 CD8A KLKB1 STAT5B FH IL17F LPL CA4 MMAB SLC2A2 MPDU1 ADGRV1 C5 RSPH9 DDR2 ADAMTS10 MKKS CCBE1 FGFR3 TTR DMGDH BBS2 HOXD13 FLVCR2 HNRNPU SLC16A1 SLC26A3 ATP2C1 F5 NDUFA10 LDLR ANXA11 PKD1L1 SLC29A3 ANO10 PNPLA1 ATP8B1 CYB5R3 SLC5A7 NT5E NEUROG3 CARD9 KRT16 CAV3 LYST LHB VLDLR COL6A3 CYP17A1 CASQ2 KCNQ1 SEC23A SHH PYGL NPHP1 XRCC4 BCS1L KCNJ11 DNAAF19 CHST6 AUH RNASET2 BFSP2 HSD11B1 RET LPAR6 ACTA1 CRYBB2 PARK7 CUBN PHYH TSC1 ENPP1 APC NOTCH1 ACSF3 IFT140 PGAM2 MAN1B1 BUB1B SLC4A11 SLC19A3 SLC12A6 MYH9 FANCG KANSL1 KIF7 RHO SCP2 TTPA SLC6A5 SARS2 SGSH GNE BRIP1 MEGF10 ROGDI IGFALS ERCC8 ALG1 IMPDH1 EHMT1 ALDH5A1 TPP1 RPGRIP1 CHRNG MYO15A ITGB2 ZAP70 PCSK9 TDO2 AQP1 ORAI1 MYO3A MED25 MKRN3 TREM2 ZMPSTE24 KLHL7 LAMB2 MAT1A SQSTM1 PLN SLC25A20 CYP7B1 PLA2G7 ROM1 ST14 SLC6A3 LHX4 DNAJB2 CYBA ABCB11 GYS2 CSTB COL2A1 COL6A1 KCTD7 MFSD8 NEU1 TPI1 VKORC1 PAX4 FERMT1 GALE HRAS NR1H3 JAK3 PIGN RLBP1 PRODH RDH12 KCNJ2 BARD1 NPHP3 NDUFS3 TYROBP BANF1 ATP2A1 PTPRJ RB1 SYNE2 PRNP COG4 CACNA1H AIRE NAGLU GOSR2 PROP1 TBX19 AMT SOX17 PCARE GLYCTK MPLKIP ATP6V0A2 ABCD4 DGUOK SLX4 ACADSB SAA1 ENO3 DLAT MYOCD ERMAP ENAM ORC1 TUSC3 ABHD14A-ACY1 NDUFB3 DCLRE1C CFH ACE RHD HCN4 PTS B3GAT3 PDE6C TPK1 MCOLN1 F13A1 FERMT3 CIITA RBBP8 L2HGDH HSD11B2 MFN2 GNB3 PYCR1 GRXCR1 RGS9BP NRL SCN1B YARS2 EGFR SCN5A DTNA SPTLC2 WDR19 THRA PALB2 APOA5 FGFR1 GRK1 FUT1 WASHC5 NBAS NBN AQP2 PCDH15 RARS2 MAN2B1 AFG3L2 EXT2 CP FANCI BMP1 PCSK1 USB1 MSH6 KRIT1 NDUFAF6 ASPM COL17A1 CYP11B2 BBS12 MKS1 ANTXR2 KARS1 NIPAL4 RAB28 ATP6V1B1 COL9A1 FREM1 TRIP11 FSHR GORAB ALG8 CD36 NAGS COL4A1 NDUFS4 PCDHB4 SLC25A15 UGT1A8 SELENON GCNT2 PUS1 DNAAF3 COL6A2 KERA MPI RBP4 IL12RB1 KCNV2 OPN1SW TMEM237 GRHPR HOXB13 PTPN11 GJB3 RAB27A NCF1 PKD2 AK1 CTC1 FLCN VCL MLPH AHI1 APTX SLC4A1 ACP5 SPINT2 SAR1B PAX6 LPA CEL CDSN ADAMTSL4 TNXB SRD5A2 CLRN1 TCOF1 PDE6B DGAT1 NPPA CR2 SLC39A4 AICDA NEK1 PRKAR1A SOX10 GSS PC SDHD PANK2 COQ2 LCAT DCAF17 ANG IGF1R MYH14 INF2 KRT17 HSD3B7 XPA AHCY OTX2 ERCC4 PEX7 LRPPRC CDH3 PMS2 GRN NDUFS1 PSAP IL10RA RP1 RFT1 POMGNT1 CSRP3 PXDN PROM1 AMACR TLL1 TBX20 ACAT1 DNMT3B KCNE2 TNNT2 NCF2 CCT5 MTFMT ZNF513 APRT B9D1 FGD4 EDAR LMBRD1 ETFA CLN5 HTT CTRC PCNT MMP9 OTOA PROS1 CHD1L EVC2 FOXC1 BEST1 C19orf12 FAM20C CCN6 GFAP NOTCH3 TEK RANBP2 FGA MED17 LRTOMT PDSS2 TMEM70 FECH HPS6 GDF3 PEX11B ORC4 ETHE1 RBP3 ALOX12B FANCE CLCNKB COLQ PAX9 DARS2 BBS5 MMADHC SOHLH1 UNC119 RBM20 PEX5 DCC FOXRED1 HSD17B3 ECM1 TGFB1 PPARG IRAK3 HMGCL LEPR EIF2B4 CNGB3 KNL1 CYP2R1 PTH RAD54L GP1BA SALL1 TULP1 KRT14 EIF2B3 TOR1A SCN1A STRA6 PTEN GRM6 HNF1A CHST3 CDK5RAP2 SLC26A1 P2RY12 AXIN2 TRAPPC9 EPCAM TRPV4 HLCS TF FTL PRICKLE1 BRAT1 NDUFAF7 FASTKD2 FXN PLCZ1 PRPH2 CSF1R FOXI1 CYP27B1 ILDR1 DCDC2 PLOD2 SCN2B GALK1 RFX6 CIB2 NDUFAF3 RPGRIP1L F7 TRPC6 COG8 WNT10A IQCB1 PNPO MYBPC3 HADHB CDH15 MCFD2 FLNC REV3L SGCE ELN DPM1 NHLRC1 ABCA12 CCDC39 C1S GNB5 MTR CDH23 DTNBP1 KCNH2 GUSB IYD C3 AP4S1 CORO1A AARS1 CTSC USH1C PAPSS2 AASS NPHP4 GCH1 ABCG5 AGL ALDH18A1 SLC5A5 CTSA TARDBP TBXAS1 TAT RYR2 TH PEX2 PRKAG3 RHAG LRMDA KRT5 NTRK1 EPB41L1 UROS GLDC EXOSC3 RSPH4A ABHD12 MC2R RAB23 INPP5E SAMHD1 CPT1A ERBB2 CCDC40 RNASEH2C MED23 EXOC4 KLK4 DES HTRA1 GPI BBS9 ALS2 SEPSECS DLD CTSK PDYN KLHL10 PHKB FTO CAMTA1 COG6 RAG2 POU1F1 DIAPH1 TNC OPA1 HBA2 ELP1 SLCO2A1 WDR11 CDC42BPB CEP63 PAX2 ZFP57 LAMA2 VPS33B ASCC1 CD247 MCM3AP GAMT INSR MITF HYLS1 FOXE3 ALG9 RAD51D KLHL3 LPIN1 COX10 UROC1 HMBS PJVK TREX1 EARS2 CRTAP COQ4 B3GALT6 ITGA7 CEP57 FANCM AP5Z1 ATL1 KYNU PROC EIF2B1 IFT54 C4B THRB PRB3 ABCC8 TENM4 MASP1 RGS9 CRELD1 IRAK4 CACNA1E CLN8 DDX11 AARS2 AGTR1 TGFBR1 TINF2 MRAP FBN2 BIN1 TFR2 CETP CASR MERTK MGAT2 CHRNE MYD88 RSPO4 PEX10 TUBGCP4 SEC63 SCO2 GAN SLC22A12 SGCG PFKM TMC1 RNF170 ADAR UNC13D CRADD NEK8 PEX26 MPDZ CFHR3 TUBB1 SERPING1 AMPD3 SPG11 DNAAF4 FANCC TACR3 NLRP7 MFSD2A TMPRSS15 MMP2 DNM2 GBA1 HGSNAT ACTRT3 HESX1 TSHB AIMP1 ABAT COQ8A SCN3A ALG11 ACVRL1 ALDOA CNGB1 NPHS2 AGK DUOXA2 ADAMTSL2 PROK2 MYLK2 IMPG2 HYCC1 KCNJ10 BBS10 DHDDS MARVELD2 MCCC1 FUT2 EIF2B2 CFC1 AGPAT2 SLCO1B1 PRCD PGM1 LRP4 CDKN2A NPC2 INVS TSEN2 POR CNGA3 HPS1 BCO1 APOA1 MUSK TUBB2A BCKDHB LRAT UMOD ITGA2B ALOXE3 TGIF1 KRT74 ATPAF2 GFPT1 CRPPA PPIB BMP4 HAX1 GCK P3H1 CACNA1A MLC1 PLCD1 NDRG1 KIF1B LMF1 KDR CFI DHODH MYO6 STRC SIX5 EZH2 LINS1 WNT4 C1QC PDE10A CEP135 SLC7A7 GHR CHRND MANBA FANCF SLC6A19 TYK2 PIGO SLC37A4 AKR1D1 AP4B1 OSMR ADIPOQ STXBP2 PLCE1 AGRN FKRP HGD NDUFAF2 A4GALT

Column: pgen.1008409.s003.xlsx-Secondary_Findings_P_LP_Variant-Seconday; pgen.1008409.s003.xlsx-Secondary_Findings_P_LP_Variant-Gene_Name
Caption: genes, 218 unique variants occurring a total of 332 times were identified as P/LP (**S3 Table**)  Pathogenic and likely pathogenic variants detected for secondary findings genes in the studied population.(XLSX)  Click here for additional data file
Genes (39): MSH2 KCNQ1 BRCA1 VHL DSC2 SDHB SCN5A TP53 APC RYR2 PMS2 LDLR SDHC BRCA2 OTC MYH7 SDHD KCNH2 LMNA MLH1 APOB RET TSC1 PKP2 DSP RYR1 TGFBR1 PRKAG2 FBN1 MYBPC3 DSG2 PCSK9 TNNI3 MSH6 ACTA2 TNNT2 MYL2 RB1 PTEN

Column: pgen.1008409.s004.xlsx-Foglio1-Gene
Caption: our couple dataset revealed that some conditions were consistently missing across all the gene-panels (**S4 Table**)  Analysis of gene-disease coverage for the standard expanded carrier screening gene-panels available on the market in relation to the couples at risk detected in this dataset by exome sequencing and parallel gene testing for selected conditions.Few frequent severe and moderate conditions are consistently missing by all assessed expanded carrier screening gene-panels.(XLSX)  Click here for additional data file
Genes (22): HBB SMN1 ABCA4 RNASEH2B G6PC1 ARSA GJB2 AR F8 TYR SBDS GRIP1 ADSL FMR1 DMD SLC17A5 PAH GNPTAB IER3IP1 OTC CFTR NFU1

Column: pgen.1008409.s001.xlsx-P_LP_Variants-Gene_Name
Caption: used to compute carrier rates and FDR for each specific gene-condition pair (Fig 1; **S1 Table**)  Pathogenic and likely pathogenic variants used to compute carrier rates and FDR for each specific gene-condition pair including separated tests for challenging genes.(XLSX)  Click here for additional data file
Genes (1530): ABCC2 CYP19A1 PSEN2 RBP3 TMEM70 GRXCR1 CDH15 DDX11 BMP1 THRB DCX OSMR SOST SLC5A2 ATP6V1B1 FBN2 WDR19 CYP24A1 DDC IRF8 NFU1 HADHB SLC2A2 USB1 PFN1 PLEC DDR2 IFT54 CCDC39 PEX5 KRT8 PYCR1 HJV PFKM TGFBI TGM5 SLC12A3 MFRP CPLANE1 VPS13B FECH TNC ABCD4 ZNF513 CNGB1 SLC2A9 PROKR2 GFER ALMS1 SLC29A3 AGA SLC26A3 CLDN14 GRK1 SAR1B JUP SH3TC2 IVD UPB1 PRKAG3 COL7A1 HOGA1 SURF1 PPIB VHL SPAST FGD1 NCAPD2 PDHX MRAP SLC17A5 MANBA POLR1G CBS INF2 CRELD1 ARSB ATP8B1 ATP6V0A2 MEFV SPATA16 NDUFB9 COQ6 MRE11 ATL1 CRADD UCP3 VPS13A C8B XDH IRS1 DPAGT1 OSTM1 CLTCL1 ATPAF2 LDLR DPY19L2 ALDOB SLC5A1 HPS5 TNFRSF13B LTBP4 CEP135 LHX4 DSC2 KLF11 LTBP2 LAMC2 RPE65 CYP11B2 NCF4 IMPDH1 PTF1A LIPA GBA1 ALX3 RDH5 CACNA1A AGPAT2 GCH1 CEL FBLN5 ACTA2 MKRN3 PRX SNCB MITF CYB5R3 PKLR HRAS ABCA4 BCS1L CD8A ALG12 SUGCT PTGIS ERMAP SRP72 FANCM B3GAT3 PEX10 DES MARVELD2 GALC PARK7 SLC22A5 TCIRG1 HSD11B2 OCA2 MMUT NOD2 MMP20 CTNS PANK2 CHST6 RAD51 TBCE NT5E PSAT1 RNASEH2A LINS1 ANG HSF4 G6PD SLC27A4 RSPO4 AMHR2 MYH7 DIAPH1 ASL LHCGR COL17A1 FMO3 SERPING1 LRP6 BSCL2 ABCG5 LOXHD1 ACADVL RHD MC1R NDUFA10 PMS2 GLB1 DNMT3B HIBCH SLC7A9 AK2 TRIM32 TBXAS1 TF CYP4V2 AP4S1 KYNU RANBP2 MAK PNPO SOHLH1 SPTLC2 F7 PNPLA1 ADGRV1 SCN3A POLR3B BFSP2 PRICKLE1 SPG11 NEXN KIF7 RAG1 LIAS HBA1 TRPC6 AGXT SLC5A5 AMN COL1A2 MSH2 EPO CPT1A SCN2B SLC39A4 MC2R IRAK3 RPGRIP1 ALDOA TSHR HPS3 PCARE DLD HMGCS2 COL2A1 SLC2A10 GNE UROS TNXB HNF1B CRB1 PRSS1 KIF5A MC4R RGS9BP LRP4 BMP4 CPAP LDB3 GYS2 KLK4 GHR ERCC8 SAMHD1 NTHL1 FKBP10 THAP1 PCCB ADAR ENG TMPRSS15 IFIH1 PDYN HLCS PRRT2 NRG3 KISS1R VSX2 EIF2B2 BMPR2 ABCC6 SHH OPA1 EIF2B4 PRB3 CD46 PMM2 SI SDHA A4GALT TAT CDSN TMPRSS3 BBS5 MPLKIP BRCA2 IKBKG MTHFD1 FANCI PHKA1 LEPR ERCC6 DLAT SMARCAL1 DNAAF11 ALDH7A1 AKR1D1 MPV17 INPP5E TOPORS PKD2 LRP5 C1QC TBC1D24 MYLK2 PKD1 DNAAF3 SLC45A2 PCBD1 GFPT1 GLE1 NME8 SELENON CPS1 NMNAT1 CACNA1H RYR2 AIPL1 MVK COL18A1 CLN6 MME USH1C MTRR DCDC2 FOXRED1 PLOD1 MLH1 HBB SOS1 SDHC CHRNG PSPH GJB4 SERPINA6 KRT74 PIK3R5 C19orf12 FASTKD2 HYLS1 PDE6H MYD88 ELN ADSL RAPSN ROBO2 APOA1 AIMP1 B3GLCT NR5A1 CA4 NCF2 FYCO1 IYD SMPD1 SUCLA2 POMGNT1 ARID1A IQCB1 NKX2-5 CNGA3 HEXB ALS2 BCHE CP CTSD NBAS GAA SCNN1B FOXE1 ETHE1 NLRP12 DBT RNASEL PSAP TINF2 MUTYH RAF1 MYH9 KDR AGL PKHD1 DCAF17 SLC4A4 HESX1 TMEM216 GDAP1 TMEM237 CYP11B1 HMBS CCN6 AHSG LDLRAP1 MYLK IGF1R DSG2 PRKN CTRC PEX2 KIF1B ANGPTL3 MFSD2A PEX26 AP4B1 MAD1L1 BLM BRAF SLC37A4 TREX1 ITGB2 GNPTAB PDE6A OBSCN TRIP11 POLH POLR1C RAB27A NPHS1 KLKB1 PPARG ALOX12B UROC1 SPINK1 EPHB2 NDUFAF1 PITX2 NDUFV1 IRAK4 SETX KARS1 CACNA1E EXT2 BEST1 CNGA1 F2 CLCN2 MCCC2 LRPPRC NPHP3 PGM1 MPZ ADA PTS COX10 ACVRL1 SCO1 NHEJ1 PLCE1 OAT CFTR CLRN1 HPSE2 GNAT1 FGA APC GP9 SUMF1 APOC2 B3GALT6 LCAT ADAMTS13 MMACHC ASCC1 WRAP53 CRPPA SKIC2 CSTA CDHR1 ENPP1 NPPA FUCA1 RYR1 TOR1A HNRNPU TH GYG1 ALPL SOX17 VRK1 HCN4 GJB1 LMAN1 FBP1 COQ2 IL7R CACNA1G RPGRIP1L BPNT2 SECISBP2 BUB1B-PAK6 ASPM KCNK18 CABP4 NEB LMF1 HES7 G6PC1 NPHP4 LPAR6 OTC FLNA ZNF335 KRT16 NOTCH1 IER3IP1 TSEN2 FBXO7 PIK3CA LPA HTT ETFB BBS10 NECTIN3 ALG6 NCF1 CLCN5 COL6A2 EHMT1 SPG7 TGFBR1 GSS MPL FGFR1 PAX6 COL1A1 HSD3B7 NDUFS6 EXOC4 ATP13A2 MERTK PLA2G2A MESP2 WFS1 SNIP1 CFHR5 COL5A1 MAP3K1 GNB5 FUS SLC25A38 SARS2 MTTP D2HGDH TCOF1 CHEK2 TYR SLC3A1 VPS33B PRICKLE2 KCNQ2 DMD TK2 COL4A3 GNAS BBS2 CHM TG NTRK1 HPS6 LIG4 NRL ECE1 PCDHB4 WRN UMOD POMT2 TLL1 PRMT7 LPL C4B IFT140 NPHS2 LAMA3 ABCA1 GALE PRF1 LRPAP1 GGCX CSRP3 FKTN MYOCD BARD1 PLOD2 DMGDH VWF ALG3 PEX12 TSFM NDUFAF3 VSX1 MSH3 SLC4A11 SQSTM1 GPSM2 SLC25A13 TMEM67 FUZ EVC TCAP SLC34A1 CUL7 GATA6 PHYH VKORC1 DPYD KCNJ11 PEX1 CRIPTO CYP7B1 COLQ PAX2 CYP11A1 TUBB1 VCL COL4A1 MAN1B1 ABHD14A-ACY1 PLA2G7 COG6 F8 P2RY12 PROC COL9A2 AUH ARL13B NDUFS8 POLD1 TRPV4 MLYCD AR DGAT1 KCNJ1 RET BBS1 ALG11 MYH2 TRMU EIF2B5 ITGA2B NDUFA13 CPA6 FLNB TPP1 TCN2 RP1 MRPS22 LHB CD207 GALNS DNAAF2 LMBRD1 AP5Z1 RHO P3H2 PCDH15 SCN4A HMGCL DBH CHRND NDUFAF7 DOCK8 CCT5 SLC24A5 NDUFA6 ATM POMT1 GLDC DNAAF1 GLRA1 FLVCR2 ADAMTSL4 CNGB3 CLDN19 ACAT1 ANO10 CTSK DNAH9 CLN5 DNAH5 FAM20A MYO15A MOCS2 PDE6C ORC4 ADAMTS10 RAB28 FSHR PTEN ETFA FUT2 GBE1 DPM3 EPB41L1 SCN4B LTBP3 DTNA UQCRB KCNE2 KRT18 PYGM RNF168 MEF2A NPC2 CIITA RSPH9 KLHL3 HPGD CETP TP63 EXOSC3 SAA1 MBD5 SNTA1 RHAG TUBB2B FANCC SPINK5 CNPY3-GNMT MSH6 PRCD GOSR2 XRCC2 TACR3 BRCA1 SBDS TARDBP PGAM2 TEK ZAP70 SLC7A7 WDR72 SCN1A TBX20 PCNT TPI1 DOK7 LGI1 LEMD3 CRYAB PDSS2 RECQL4 HARS2 FANCE MYOM1 ROBO3 LAMB3 GUCY2D ACTRT3 NAGLU XRCC4 MLPH DUOXA2 CHST3 ITGA7 PRKRA PRNP GUCY2C TNNI3 SLC34A3 DHDDS PDX1 C6 H6PD GJB6 KLHL7 POU1F1 GRIK4 SALL1 YARS2 PEX7 ANK2 LAMB2 MFN2 DSP COL11A2 DNAJB2 CDAN1 CDKN2A MGAT2 ACO2 POLR3A SCN9A NDRG1 USH2A IGLL1 FLNC C1S NAGS NOBOX PLN IFT80 PUS1 HNF1A TSC1 ASB10 TUBGCP4 SLC25A15 MED25 NDST1 SERPINA1 GP1BA FAM20C DNAH11 FH GALK1 RBP4 TSHB FTCD GAN TYMP MMP13 PEX11B DNAI1 MED23 APOC3 PAX9 SRD5A3 ST14 SGSH ERBB2 FRAS1 ASS1 WDR36 GJA1 CRYBB2 PCCA ASPA CLASP1 SPR CNNM4 F9 MYO7A DNAAF19 CLDN16 TGIF1 ERCC3 ALG9 CORO1A KRT6B IRF7 C9 WNT10A TMEM126A KCNV2 REV3L ADAMTSL2 RNASEH2C PCSK1 PRPH2 CCBE1 GRHPR HSD3B2 GLYCTK EYS CD3G ITGB4 SERPIND1 ENAM COCH TP53 FLG C3 CEP57 MOCS1 CD247 CHRNA1 KNL1 ACSF3 MYL2 MAT1A QDPR CDT1 EFEMP2 CYP27B1 COL6A1 ACAD9 PTCH2 ANOS1 FGG HGD SH2B3 PHKG2 OPTN PREPL SLC16A1 CEP63 ABCB4 SCN8A ROM1 AQP5 SGCA FXN SCP2 PRSS56 PJVK TENM4 SEC23A GDF6 MCEE STRC TCTN2 SLCO1B1 LAMA2 SPINT2 CFAP418 ECM1 GCKR ATP6V0A4 MYH14 WDR35 CHRNB1 C7 SGCG TGM1 SUFU GUSB SLC19A2 MYOC STRADA MMAB TPK1 SLC25A20 AHI1 GORAB CLN8 B9D1 EARS2 ABCG8 GAMT OTX2 PIGL EIF2B3 SLC26A4 BANF1 GNPTG GJA5 ACADM LRTOMT RAG2 ELP1 SLURP1 POMC AP4M1 RAB23 TMCO1 MASP1 ZEB1 PROM1 GFM1 SEPSECS FA2H NDUFAF6 PER3 RAB3GAP1 GALNT3 PYGL TULP1 COQ4 CDON KDM5C DPYS TMEM138 MYO6 NIPAL4 CSTB XYLT1 MCOLN1 ORC6 PTPRQ SEC23B FERMT3 WWOX WHRN MMAA PAPSS2 MPI ABCA3 ZFYVE26 ESPN GIPC3 SDHB NEK1 CHRNE LRRK2 EPCAM ITGB3 DARS2 ATP2A1 PAH SCN10A LRMDA KANSL1 AQP2 KRIT1 FLCN FKRP RFT1 OPN1SW GNRHR MYBPC3 CEP290 FOXE3 GDF3 CDH1 REN ERCC2 IFNGR1 IMPG2 KRT81 FARS2 LRP2 BIN1 HPD CAVIN1 GNMT KCNH2 KNG1 TMC1 ARSA RARS2 CALHM1 VIM CYP1B1 FGF3 ZNF469 BMP15 SPTBN2 PNP CEP41 HAX1 SYNE2 PRODH PEPD ATF6 MPDU1 ACAD8 XPC OTOF IL36RN F13A1 SLC12A6 HEXA UNC119 BTD ACP5 TUBB2A PDE11A CLCNKB CASQ2 SHROOM4 SERPINC1 CDH23 NBN GPIHBP1 APTX NHLRC1 DNAI2 CUBN PMP22 IDUA PHGDH ACADS CASP10 ABCA7 CYP27A1 PLG CRTAP ALDH18A1 SOX10 FGFR3 ELANE PALB2 SIX5 ZFP57 CAMTA1 ALDH6A1 NEUROG3 COL9A1 SLC6A5 GRIP1 FGD4 MCM3AP ELAC2 EGFR DYNC2H1 SEC63 KCNQ1 CAV3 IL12RB1 CEP152 SLC9A6 SGCB DGUOK APRT PAX4 UGT1A1 BSND MTFMT MCPH1 BBS7 RBBP8 DCLRE1C CLN3 ENO3 CHAT STRA6 GCDH GP6 TTC21B HTRA1 CASR POR CDH3 HDC CHD1L NDE1 HOXD13 CCDC40 CR2 FOXI1 EDAR AK1 AIP RB1 BRIP1 PRKAG2 ERBB3 TFAM PRDM5 HYCC1 ILDR1 CFHR3 PTH PDZD7 COL6A3 IGFALS PLA2G6 CHST14 AASS HOXB13 CYP17A1 TPRN SACS PROP1 DPM1 TECTA MFSD8 ALDH3A2 AFG3L2 TNFRSF11B RSPH4A SRD5A2 TMIE SPATA7 LBR MTHFR RAD51C MMP2 PRKAR1A IFT122 PLCD1 MAN2B1 TNFRSF1A GIGYF2 ROS1 PINK1 CFH GALT HBA2 GCSH DOCK6 MKKS SLC24A1 ESCO2 MOCOS LCA5 DNM2 GJB3 FANCG STAT5B MMADHC TYRP1 PC MUSK PLEKHG5 LMNA ABCC8 PROKR1 ANXA11 NAGA ADIPOQ FANCA APOE ABCB11 NR2E3 UCHL1 ORAI1 ATRX TGFB1 CDKN1B IL17F EDA RAD54B NDUFS3 TBX19 NR1H3 EVC2 SLCO2A1 ATP5F1E CFC1 PROS1 AFP BBS9 ERCC4 ST3GAL5 MEGF10 GJB2 MYO3A CTSA RAD51D C5 SLC5A7 FUT1 L2HGDH GPI DYM NLRP7 BBS12 ATP2C1 IGHMBP2 GNAT2 PIGO FAH TPO BCKDHA SGCE SAG BRAT1 TRMT1 SYNE1 TSEN54 FERMT1 MED13L CSF1R NDUFS4 SLC14A1 AMACR DUOX2 AMT FZD4 OTOA CC2D2A PTPN11 RNF213 VANGL1 TTN SCN5A SLC4A1 COX15 DST BCKDHB TTR LPIN1 ERBB4 TAC3 DLL3 UROD PNKP MLC1 AGRN PNPLA2 RDH12 ABCB6 CYBA RP1L1 PXDN NF1 GFAP KIFBP SLX4 F11 NDUFB3 OBSL1 CAPN3 CTC1 ROGDI PLOD3 WNT4 NDUFAF2 AURKC F5 B4GALT7 CYP2R1 F12 MTR ZMPSTE24 OPA3 TUSC3 PKP2 PDE10A ACTA1 HSPA9 FOXL2 ALDH5A1 STIL BBS4 UNC80 ALG1 GCNT2 GHSR JAK3 PLCZ1 CRLF1 FANCD2 INSR LRAT RFXAP AMPD3 CLCN1 PTPRJ TMPRSS6 RNASEH2B EXTL3 BMPER UNC13D UGT1A8 FANCF KRT5 TNNT2 RAD50 IL10RA NOTCH3 ZFHX3 AXIN2 TRDN CTSC COG4 SLC26A2 NEU1 SEMA4A SLC11A2 TDO2 INSL3 FAM161A CLMP DNAAF4 SPTA1 EYA1 CYP4F22 SLC6A3 NRXN3 HBD THRA PIGN MCFD2 EPB42 LAMA1 KRT14 MCCC1 SLC6A19 CPT2 MARS2 ORC1 ETFDH HSD17B4 GPR179 GCK PROK2 EMD DHCR7 ATP7B FBN1 HGSNAT NPC1 MMP9 SNAP29 SAMD9 TYK2 RFX6 ASAH1 JAK2 LARS2 AARS1 TBX6 BCO1 PDE6B TTC19 INVS CACNB2 VLDLR MYO5B TRPM1 PIEZO2 SLC22A12 PHKB COL4A4 WDR11 GDF1 CA12 BAAT GHRHR ANO5 DTNBP1 EP300 SPART STAR RTN2 XPA GRM6 TTPA AARS2 CERKL BLK TRAPPC9 ABCD1 APOB SCN1B MED17 POLG AGTR1 TYROBP SDHD MTO1 IFT43 KCNJ10 SH3PXD2B BUB1B AQP1 STXBP2 EPM2A PPT1 FIG4 ABCA12 EZH2 LYST ACE CANT1 TNF MKS1 RAD54L ABHD12 GRN KERA SLC12A1 CDK5RAP2 SCO2 PIK3R1 TFR2 FTL KCTD7 RGS9 GNB3 GLMN AAAS PKD1L1 STXBP1 NEK8 FOXC1 DHODH SLC19A3 AGK WNT10B KRT17 PNPLA6 COG8 SLC25A22 DMP1 TMLHE NDUFS1 SCNN1A NPHP1 CCDC107 ADGRG1 HSD11B1 SLC26A1 CPOX HSD17B3 SLC6A1 CDC42BPB DSG4 MPO ALAD CFI TUBGCP6 LIPC TREM2 ABAT BAX AIRE RNASET2 RBM20 EIF2B1 FREM1 WDR62 RNF170 NTF4 MYOT AHCY HPS1 CD36 PEX6 AICDA FKBP14 CSF3R LAMA5 DYSF P3H1 PIGV HR ALG8 ACADSB RLBP1 FSHB ANTXR2 AMPD1 GYS1 WASHC5 APOA5 CARD9 PCSK9 NARS2 RRM2B ATP8A2 HADHA MPDZ MAGT1 DCC ALOXE3 KCNJ2 KLHL10 CIB2 COQ8A FTO
